Paper: PMC153840
Source: Rummagene, which extracts columns of genes from supplementary tables. Genes are given as human symbols even where the study used another organism, and not in the table's order.

Column: ar595.nxml--Gene_symbol
Caption: Table **2**  Structural gene mutations in cartilage that result in abnormal cartilage matrixCOL2A1COL3A1COL6A1COL6A2COL6A3COL9A1COL9A2COL9A3COL10A1COL11A1COL11A2COMPMATN3FBN1MGPPLCDTDSTPRG4ANKH
Genes (19): ANKH, COL10A1, COL11A1, COL11A2, COL2A1, COL3A1, COL6A1, COL6A2, COL6A3, COL9A1, COL9A2, COL9A3, COMP, FBN1, HSPG2, MATN3, MGP, PRG4, SLC26A2
